Paper: PMC4884478
Gene lists read by software from the paper's tables and supplementary files (Rummagene). Names were converted to human gene symbols, whatever the organism studied; row order is not kept.

Column: v1.xml-Table_1-Gene
Genes (11): ACAN COL2A1 COMP CUL7 FGFR3 GNAS NPR2 OBSL1 PTH1R SHOX SOX9
